Paper: PMC10817985
Gene lists read by software from the paper's tables and supplementary files (Rummagene). Names were converted to human gene symbols, whatever the organism studied; row order is not kept.

Column: 41598_2024_Article_52484.nxml-Table_1-Gene_symbol
Genes (13): IFNAR2, TNF, VEGFA, AKT1, IL6, IL1B, TP53, IL6R, STAT3, IL6ST, JAK1, RELA, IFNAR1

Column: 41598_2024_52484_MOESM1_ESM.xlsx-STRING-node1
Genes (619): CXCL8, NELL1, CD40LG, RUNX1, TLR3, PLAT, ENAH, CYP2D6, ENDOU, TPCN2, SHBG, COL11A2, SOX2, RELA, ENG, C5, PPARG, IL3, MT-CO2, MARK2, CCN2, PIK3CD, CLEC4M, SLC3A2, ITGB2, CCNB1, FCGR3A, KHDRBS1, KLK4, MME, GJA1, LCT, PLB1, FCRL5, PRF1, HLA-B, RSAD2, CDKN1A, NOS3, SOX9, TTR, NAA50, NEU1, EGFR, NRP1, ACR, OAS2, STS, CD44, CNR1, MYCN, POMC, MOK, BGLAP, MUC1, FGF2, LRP2, IRS1, MB, EPO, BBS9, NFKB1, TMPRSS2, MET, DAPK3, CTSL, TXN, CHN2, CP, PLA2G15, TP53, CPAP, IL1A, RTN1, PTGS1, ASCC1, REN, NTS, PGGHG, PROC, CYP3A4, ADAM8, PARP12, AKR1B1, IFITM1, EPHA2, RNASE1, GABPA, HMOX1, CD86, GCG, SIRT1, CD36, HMGCR, FOXP3, ACSS2, SETD2, SMAD2, TWIST1, HTR2A, MAPT, BRAF, PRH2, IFI44L, HRAS, PRKAA2, MGAM, CYBB, BCAR3, PSG1, GUCY1A2, OAS3, BRCA1, ATN1, CD48, NTF3, CSF3, AFP, CXCL10, CDSN, PROS1, KLRC1, RTL4, FEV, IFI27, MEFV, CTRL, APOE, PNMA2, IL4, FBL, AGTR2, CXCR6, HDAC1, RB1, NECTIN1, PLA2G1B, AGER, FOXO1, PRKAB1, TNFSF10, HBG2, SHH, CALCA, CTSB, GSR, IGFBP3, CDK2, CALM2, AR, IL1RN, FASLG, GOT1, HLA-C, HSPB1, KRT19, MTOR, ITGAM, NRAS, EGR1, TNFRSF8, CYP1A2, MAOA, CAV1, OCA2, KRT20, SETMAR, DES, SH2D3A, MBL2, GGT1, NELFCD, TNF, KITLG, STAT3, APOB, FOS, IFNB1, MMP3, NPC1, COXFA4L3, MAP2, AKR1A1, CD28, BRCA2, BCL2L1, TH, PTHLH, FASN, HSPA5, HBA1, KNG1, STAT1, CYCS, CLEC4G, GPT, PARP1, CYP2C19, FAS, HLA-A, BDNF, MIDEAS, CHGA, FYCO1, CHTOP, PSMD1, CA3, PRAME, ICAM1, NAPSA, MS4A1, SH2D3C, KIAA0319, APOL1, HMGB1, SST, PITRM1, TMPRSS11D, MCL1, F2, PTPN11, TFPI, CTNNB1, IFNG, CABIN1, DHODH, ABCC1, SELL, IL13, ARCN1, TNC, DECR1, ANPEP, ALB, CSF1, SNCA, EEF1A2, TG, MBP, STAT5B, DHFR, IFITM2, RAPGEF5, NR3C2, IFNAR2, PF4, AKT1, PIKFYVE, IRF3, TF, LDLR, CDK1, IFIH1, MRPL24, HP, CALM1, ADAM17, GSTM1, FHIT, PARP14, JAK2, GAST, MT-CO1, ACE, IL10, VWF, SAA1, GFAP, MUC16, ARL17B, IL10RB, STAT5A, RAC1, NT5E, SLC6A4, PTPRC, RET, SLC5A2, ITGAL, FLT3, CR1, EZH2, SLC6A19, NQO1, PPIG, NCAM1, EPHA3, EP300, TGFB1, TMPRSS11B, PALS1, DNMT1, GGTLC3, IL17A, CD14, CYP2E1, CD68, ADAMTS2, PORCN, A1BG, CALM3, ARTN, CXCL12, ADAMTS13, PTEN, RHOA, FLT4, FPR1, PSEN1, MAP2K1, IFNL1, TAC1, INSRR, GNRH1, PYCARD, SQSTM1, LPL, ANGPT1, ANXA5, PKD2L1, TLR8, IBTK, TCHP, SPP1, GAPDH, ABCA1, MAP1LC3A, IFIT1, CD80, SYP, ASZ1, SCAI, HGS, PIK3CG, APOA1, CCND1, JAK1, MPO, SOAT1, CASP8, MUL1, KDR, PPP1CA, COX18, CREB1, TLR7, NAAA, IL6, B3GALNT1, SLC2A1, ISG20, CYP19A1, C3, TMPRSS4, MGMT, NPY, AHI1, ESR1, CASP3, PTGS2, IL2RA, EGF, CSF2, IFITM3, BCL2, TGFA, ZER1, PPARA, JUN, HIF1A, FGF23, LMNA, CD2, TRPV1, CFTR, TIMP2, NOTCH1, MMP9, SELP, CYP2C9, CYP4F3, NES, CCL3, F8A2, LSAMP, COMP, EDN1, PECAM1, TLR4, LOC102723407, PPP6R2, SOD2, PRSS57, KLK3, ABCB1, TIMP1, PARP9, CD8A, IGF1R, CCR5, SOD1, GLP1R, ABO, IL18, TOP2A, PIK3CA, GRIN2B, PPP6R3, MAPK1, POU5F1, VTN, LEPR, FGFR2, CXCR4, CCL4, VIM, SERPINF2, MX1, CAT, MCF2L, OCLN, LZTFL1, ACE2, CTSD, BSG, TCEAL1, TERT, PDCD1, DMTN, RASGRF1, CDH17, BTK, AGTR1, INHBE, FN1, IL23A, LEP, MTHFR, SP1, CDC42, ARL17A, F3, CD177, IL2RG, MMP8, RIGI, AAK1, IFT38, PSEN2, CASP9, IFNA2, COMT, IL2, IFNA1, GSDMD, ELANE, SLC6A20, CCR9, CD4, BCHE, INSR, CLTRN, CASP1, PLG, CD274, IL7, ACTB, HSPD1, PTK2B, HBB, MMP2, NBR1, TFRC, CXCR1, HSP90AA1, CD38, CFI, FURIN, MECP2, CD40, ISG15, CD34, NGFR, DIO3, ALOX5, MAS1, LOC102724197, MMP1, PLAU, AGT, IGF2, HTR1A, RIMS2, ITIH4, MAPK8, G6PC1, AVP, MT-CYB, SLC6A3, CD209, ERN2, SMAD3, SMAD4, RTN4, ACHE, PLAAT1, ERBB2, NF1, CDCA7L, KRAS, MSH2, CA1, NDUFA2, MDM2, ADA, DPP4, EPCAM, CCNA2, CHAT, CDH1, ENO2, F10, ACP3, HGF, OAS1, CDKN2A, DMD, NOS1, GH1, IL38, HSD17B6, RAD51, COPE, HDAC9, NR3C1, AMH, PTBP1, DNAH7, F8, APP, CRYGC, ADIPOQ, IL1B, IL6R, DPP9, CD2AP, CPOX, CTLA4, LTF, SERPINA5, PROM1, SERPINA3, DNASE1, COL18A1, TMPRSS11A, GCK, GLB1, NPPB, MS4A14, HPRT1, PRNP, G6PD, ABCG2, LTBR, LIF, CYP1A1, PRKAA1, CEL, RTN2, IVD, PRL, GHRH, SERPINE1, PRKN, HCRT, MBD2, CCL5, FUT3, DNAH8, TSC1, TNNI3, IGF1, INS, HLA-DRB1, OXT, CDK4, LDOC1, LAMP3, TNFSF11, MLH1, PIK3CB, ELN, NR4A1, PCNA, WNK1, KIT, NFE2L2, MUC5AC, CRX, NUP62, CRP, FCGR3B, FAM3B, CD19, MMP13, TRIM25, CCL2, PTH, RABEPK, ASPG, NOS2, HTT, PDYN, CCL7, CDKN3, NCKIPSD, GDNF, NLRP3, C5AR1

Column: 41598_2024_52484_MOESM1_ESM.xlsx-STRING-node2
Genes (629): TCHP, PTGS2, OMA1, DHODH, RB1, BCL2L1, FYCO1, NLRP3, POU5F1, EEF1A2, TMPRSS12, FBL, SERPINE1, TNC, ENO2, PYCARD, COL11A2, CASP9, BCL2, TXK, CLTRN, SHH, SQSTM1, SH2D3C, HLA-C, NOS2, PARP12, C5, RTN1, MAS1, NGFR, NBL1, IL18, PIK3CB, EPO, FOS, CYP3A4, MTHFR, TNFSF10, CTRL, TIMP1, RASGRF1, SERPINF2, TOP2A, WDTC1, NTF3, ITGAM, FCGR3B, CASP1, HTT, MUC5AC, MAPK8, MDM2, CD2AP, SOD1, JAK2, MAP2K1, CCL4, FLT4, SLC6A3, PTPN11, MECP2, HDAC1, KRT20, GNRH1, CFI, GSTM1, HLA-A, SCG5, ISG15, CDC42, ABCC1, EPCAM, HTR2A, HLA-B, KITLG, CSF3, RTL5, ZFYVE9, CD40LG, STS, NFKB1, CRP, LCT, NECTIN1, CD40, TF, IFIT1, YWHAZ, IGF1, IL1RN, IFNL1, SAPCD1, NCKIPSD, SMAD4, RIMS2, IL13, ADAMTS13, CASP8, CRYGC, GJA1, EGF, CCN2, IFNA2, HDAC9, PTK2B, NF1, RELA, SH2D3A, FASLG, RPGR, CD80, COMT, LIF, CD34, FGFR2, CCR9, RHOA, DNASE1, CNR1, FPR1, BGLAP, CTSD, CD177, JUN, PROC, BRCA2, CXCR6, CAV1, ERBB2, PROM1, SST, INSR, RHOD, ACTB, FAM3B, VIP, TNNI3, SMAD3, DAPK3, MBP, TLR8, CDK4, HCRT, RTN2, NOS3, PARP1, HP, TH, CCR5, TERT, CD19, CSF2, NTS, APOE, TLR7, LTF, INSRR, WNK2, GCK, G6PC1, SHBG, F2, GCG, FGF2, HSP90AA1, KRT19, CXCR4, SOX2, CYP2C19, OAS2, DNMT1, ASZ1, OAS1, NAAA, HSD17B6, ZDHHC4, KIT, PIK3CD, VWF, PTGS1, NT5E, ADIPOQ, CDKN1A, FOXP3, TLR3, LSAMP, SUMF2, PPARG, CHAT, TPCN2, CTSL, MT-CO1, KLRC1, CYP2C9, CD274, TMPRSS11A, STAT3, F10, PORCN, PSEN1, HBG2, NCAM1, PRKN, KHDRBS1, RPP30, IL2RA, GGTLC1, NQO1, PTBP1, CALM3, XCR1, NES, B3GALNT1, CXCL10, G6PD, CR1, AMH, FUT3, EPHA3, TNF, GDNF, IFITM1, PALS1, IFNB1, PKD2L1, TBC1D9, CD44, GGTLC3, PTH, HMOX1, DPP4, APOB, IL17A, PRL, NOTCH1, ANGPT1, ACHE, AGER, MAP1LC3A, NELFE, RIGI, MMP13, MAP2, CTLA4, EPHA2, MGAM, OAS3, PITRM1, HRAS, NBR1, NR3C2, ANPEP, F3, SYT1, AVP, ZER1, KLK3, CD36, SPP1, IVD, ELANE, TNS1, IFITM2, HBA1, PRNP, TCEAL1, IL6, SCAI, C5AR1, PLAU, SLC5A2, VIM, ADAM17, NDUFA2, PRH2, PPARA, PTHLH, DMTN, MARK2, CEL, HGS, BRCA1, IL10, PRF1, CP, WASHC1, PPP6R2, PRKAA1, PRKAB1, SLTM, ADA, HGF, SETD2, SYP, SELP, OCA2, NPPB, MT-CO2, PTEN, TAC1, HMGCR, BSG, SOX9, EGR1, IRF3, ALB, HLA-DRB1, LOC102723407, TGFA, JAK1, SLC25A10, EGFR, CDKN2A, APP, ESR1, CXCL8, CYP1A2, TYR, GLP1R, STAT5A, VPS51, CYP2E1, DNAH7, EP300, KDR, MEFV, GHRH, WT1, LOC102724197, CTSB, CD28, SELL, IGF1R, RAPGEF5, MCL1, TLR4, F8, NOS1, PSMD1, CDK2, IL7, CDK1, PLAAT1, TXNRD1, KRAS, TXN, GAPDH, PCNA, CCNA2, APOBEC4, TWIST1, HSPB1, PLAT, CXCR1, CFTR, NRAS, IFNAR2, PNMA2, CYP19A1, FCGR3A, PSG1, KIAA0319, FOXO1, LPL, KLK4, EDN1, ENG, APOA1, RET, RNMT, FAS, STAT5B, SP1, PDYN, CXCL12, NAPSA, MMP2, DMD, TNFSF11, OCLN, ALOX5, NEU1, POMC, MSH2, CPAP, AGTR2, BRAF, MMP8, PLA2G1B, IL38, CCNB1, MRPL24, CLEC4M, SLC27A5, WNK1, FURIN, GOT1, HIF1A, MAOA, CDH1, CLEC4G, AFP, SMAD2, CA3, SLC6A20, ANXA5, MB, ITIH4, HTR1A, IL10RB, DPP9, COL18A1, IFNA1, MMP1, TMPRSS4, CASP3, PRSS57, PECAM1, ZGPAT, NFE2L2, MBD2, TMEM41B, IFI27, ICAM1, PIKFYVE, ATN1, IFI44L, PPIG, TIMP2, PROS1, TFRC, TMPRSS2, HBB, CD14, NRP1, SLC6A4, IGFBP3, MUC1, GSDMD, CCL3, IRS1, SAA1, IFT38, TMPRSS11D, FLT3, BCHE, INS, SNCA, GLB1, MAPT, CSF1, NPY, CHN2, GAST, PGGHG, LMNA, PLG, DNAH8, MYCN, LEPR, CALM2, FHIT, CALCA, ABCG2, MCF2L, AGT, PIK3CA, MMP3, MBL2, HPRT1, PEDS1-UBE2V1, SIRT1, C3, RTL4, GGT1, IL3, LZTFL1, HSPD1, TATDN1, MX1, MLH1, CHGA, EZH2, SLC33A1, SOD2, ISG20, TGFB1, SERPINA3, KNG1, AR, IL1B, CCL7, TRIM25, RTL6, LTBR, BDNF, MMP9, PPP1CA, PLB1, HMGB1, CA1, RAC1, APOL1, COMP, CDSN, ZYG11B, SLC2A1, TP53, DES, OXT, IL4, CD38, MOK, NAA50, IL1A, CYBB, COPE, PARP9, PARP14, FGF23, NELL1, FCRL5, IFNG, CYP2D6, RUNX1, RAD51, MUL1, CREB1, REN, IL2, TG, LEP, DHFR, SERPINA5, TFPI, CDCA7L, TMPRSS11B, ELN, PPP6R3, NUP62, MIDEAS, MAPK1, VTN, GH1, CYCS, TRIM4, CDH17, MT-CYB, MET, AKT1, NELFCD, ASPG, IL23A, LDLR, CD86, ACE2, PDCD1, PTPRC, IL2RG, SKAP2, PSEN2, UMOD, HSPA5, CD48, MME, MANEA, FASN, AKR1B1, PRKAA2, CYP1A1, GRIN2B, CALM1, PIK3CG, MPO, ITGAL, GSR, RSAD2, CD2, SPECC1, PF4, ENAH, BTK, PRAME, LRP2, IFITM3, CD209, CDKN3, TSC1, IGF2, CCL2, TTR, SLC9A6, CTNNB1, SCPEP1, GFAP, CD4, MTOR, GPT, DECR1, CD68, IL6R, CD8A, CCND1, IFIH1, SLC3A2, IBTK, GABPA, MS4A1, MGMT, FN1, CCL5, CYP4F3, TRPV1, TNFRSF8, CABIN1, NR3C1, NR4A1, AGTR1, RTN4, SETMAR, MUC16, RNASE1, STAT1, ITGB2, SLC6A19, NPC1, SOAT1, LAMP3

Column: 41598_2024_52484_MOESM1_ESM.xlsx-KEGG_edges-from_1
Genes (66): IFNAR1, MASP2, TLR7, C9, TNFRSF1A, TLR2, IL6R, NFKB1, RIGI, IRF3, C1S, MBL2, STAT1, TLR3, IFNAR2, ISG15, CASP1, STAT2, JAK1, C1QA, MAP3K7, IL6, IKBKB, C1R, TNF, TLR4, C3, F2, TRAF3, TBK1, IGH, HBEGF, MAPK10, C8B, MAPK8, TYK2, TLR8, CHUK, STING1, RELA, IFIH1, C6, C7, IKBKG, FCGR2A, CFD, C5AR1, ADAM17, CFB, C5, MASP1, IRAK4, C1QB, IRAK1, TRAF6, MYD88, MAVS, IL6ST, C8G, MAPK9, C8A, IRF9, C1QC, SYK, IKBKE, STAT3

Column: 41598_2024_52484_MOESM1_ESM.xlsx-KEGG_edges-to_1
Genes (108): STAT1, C4A, C1S, IL6R, MAVS, TYK2, OAS2, IFNA7, IFNA21, MMP1, IKBKG, C3, IKBKE, MAPK10, IL1B, C8A, F13A1, ADAR, IFNA8, C2, IRAK4, SELP, NLRP3, SYK, C5, IFNA5, C7, CFD, PIK3R1, MX1, IKBKB, OAS3, C1QB, NFKBIA, MX2, C1R, PLCG1, IFNA2, TBK1, PIK3R3, CHUK, IFNA17, IFNA13, MAPK3, MAP3K7, MAPK11, NFKB1, IFNA10, IL12B, IL6ST, TRAF6, F13B, IFNA1, IRF3, RELA, IFNA6, MAPK1, NFKBIB, IFNA4, EGFR, C3AR1, HBEGF, MAPK9, IFNB1, FCGR2A, IL6, JAK1, OAS1, MAPK8, IRF9, PIK3CA, IFNA16, F2, C8G, C4B, FOS, TNF, MAPK14, IL12A, C1QC, PIK3CB, C5AR1, C8B, PIK3R2, TAB2, VWF, IRAK1, TRAF3, CCL2, IFNA14, CXCL8, PLCG2, C6, MMP3, PIK3CD, MASP2, TNFRSF1A, MASP1, STAT2, MYD88, C1QA, MAPK12, IFIH1, EIF2AK2, C9, MAPK13, JUN, STAT3

Column: 41598_2024_52484_MOESM1_ESM.xlsx-Control_Target-Hub_Nodes
Genes (239): IGF1, HMGB1, SOX2, ADAM17, TLR3, BRCA1, CASP1, MMP2, MAPK8, AGT, GJA1, NFKB1, HGF, IFNB1, SMAD4, IL6R, TGFB1, FLT3, AKT1, SELL, SPP1, TIMP2, CREB1, SELP, TXN, SP1, ELANE, TNF, KRAS, CTNNB1, CCL2, ITGB2, TLR8, PLG, TWIST1, HIF1A, NRP1, PTEN, TIMP1, HRAS, CTSB, AGTR1, ITGAL, HP, SERPINE1, ENG, IL2RA, CFTR, AGER, HSPB1, PROM1, CD209, ALB, FN1, EGF, MME, IGF2, FOXP3, CXCR1, SLC2A1, MET, CAT, IFNG, JUN, PPIG, CCNA2, CD4, MMP9, EPHA2, STAT5A, SOD2, CDK2, FURIN, CNR1, FASLG, GDNF, HSP90AA1, ESR1, PDCD1, ANPEP, CSF3, IL23A, STAT1, POMC, BRCA2, CCR5, CASP9, REN, PF4, MTOR, IL18, FOS, INS, IL2, MMP13, C3, CD80, ERBB2, CD14, CD28, NFE2L2, IL1B, BTK, CD86, MMP8, HSPA5, TLR7, CD40, ABCB1, FLT4, HDAC1, EPCAM, IL4, CD8A, VIM, NCAM1, TP53, TNFSF10, IL6, RB1, PTGS2, EZH2, CCNB1, CDH1, CYP3A4, MAPK1, DNMT1, NOS1, NR3C1, CXCL10, EDN1, VEGFA, DPP4, CD38, ACE2, MCL1, KIT, CXCR4, SMAD2, FOXO1, CDK4, SYP, MGMT, PIK3CG, PARP1, NGFR, PIK3CD, ADIPOQ, CSF1, PRL, MAPT, EP300, VTN, RELA, CASP8, CYCS, PTK2B, GAPDH, MMP3, APP, ITGAM, PIK3CA, JAK1, NLRP3, LEPR, CCND1, MX1, SOX9, STAT5B, CDC42, LDLR, AR, TFRC, MMP1, CASP3, ACE, SQSTM1, TERT, YWHAZ, F2, CD68, KDR, FAS, CSF2, PSEN1, PIK3CB, JAK2, IRF3, CALCA, PTH, RET, POU5F1, ITIH4, LEP, WT1, IL1A, GCG, CAV1, CD40LG, EGFR, IL10, EGR1, CDH17, MYCN, PPARG, CD44, LIF, F3, STAT3, PLAU, EPO, OCLN, MAP2K1, PLAT, KLK3, APOE, SMAD3, HSPD1, FGF2, CD2, TLR4, MBP, HMOX1, BCL2L1, CD274, CTSD, INSR, CDKN1A, CYBB, RHOA, SIRT1, IRS1, SOD1, ICAM1, CDK1, CD34, CD19, SHH, IL2RG

Column: 41598_2024_52484_MOESM1_ESM.xlsx-Control_Target-KEGG_Network_Nodes
Genes (123): SYK, MMP1, IFNA4, IRAK1, C4B, ISG15, CFD, PIK3R2, MMP3, IFNA2, MAP3K7, TYK2, NFKBIB, TRAF6, C3, C2, IFNA1, TLR8, C1QC, IKBKG, MAVS, IL12A, TBK1, PIK3CB, JAK1, C6, PLCG2, IFNA5, IGH, TAB2, EIF2AK2, PIK3CA, NLRP3, TLR4, IFNA10, PIK3R3, C5, SELP, STING1, IFNA14, IFIH1, ADAM17, MASP2, MAPK11, IL6ST, CCL2, MAPK12, STAT1, C1R, MAPK13, MAPK14, C8B, F13B, MYD88, HBEGF, MAPK8, FOS, IFNB1, C3AR1, C9, ADAR, RIGI, C1QA, IRAK4, OAS2, FCGR2A, MX2, C8G, NFKBIA, IFNA6, F2, OAS3, IFNA7, MAPK3, RELA, OAS1, C1QB, STAT2, C1S, MASP1, IRF9, MBL2, IL12B, TLR7, VWF, C4A, TLR3, IL6, MAPK9, C8A, F13A1, IKBKE, IKBKB, C5AR1, TNFRSF1A, PIK3R1, EGFR, MX1, IL1B, CFB, MAPK10, TRAF3, PLCG1, TNF, CHUK, TLR2, IFNA21, IRF3, IFNA16, IFNA17, IL6R, IFNAR2, CXCL8, IFNA8, STAT3, IFNA13, JUN, PIK3CD, C7, IFNAR1, CASP1, NFKB1, MAPK1

Column: 41598_2024_52484_MOESM1_ESM.xlsx-Control_Target-Target_Nodes
Genes (33): EGFR, STAT1, TLR3, NLRP3, F2, ADAM17, TLR7, PIK3CA, IFNB1, SELP, PIK3CD, MMP3, MAPK1, JUN, IRF3, FOS, TNF, IL1B, TLR4, IL6R, CASP1, MMP1, NFKB1, MX1, JAK1, STAT3, PIK3CB, IL6, RELA, C3, CCL2, MAPK8, TLR8

Column: 41598_2024_52484_MOESM1_ESM.xlsx-Drug-Gene-Symbol
Genes (14): IL6R, STAT3, IFNAR1, IL1B, IL6ST, IFNAR2, ADAM17, VEGFA, IL6, JAK1, NFKB1, TNF, RELA, AKT1

Column: 41598_2024_52484_MOESM2_ESM.docx-3-Gene
Genes (15): IL6, GAPDH, ADAM17, IL6ST, TNF, JAK1, RELA, IFNAR1, IL1B, STAT3, AKT1, IL6R, NFKB1, VEGFA, IFNAR2
